Source: Rummagene, which extracts columns of genes from supplementary tables. Genes are given as human symbols even where the study used another organism, and not in the table's order.

Genes (42): SLC16A10, SLC1A1, SLC1A2, SLC1A3, SLC1A4, SLC1A5, SLC1A6, SLC1A7, SLC32A1, SLC36A1, SLC36A2, SLC36A3, SLC36A4, SLC38A1, SLC38A10, SLC38A11, SLC38A2, SLC38A3, SLC38A4, SLC38A5, SLC38A6, SLC38A7, SLC38A8, SLC38A9, SLC3A1, SLC3A2, SLC43A1, SLC43A2, SLC43A3, SLC7A1, SLC7A10, SLC7A11, SLC7A13, SLC7A14, SLC7A2, SLC7A3, SLC7A4, SLC7A5, SLC7A6, SLC7A7, SLC7A8, SLC7A9
Column: evw229.nxml--Unnamed_0
Caption: transport we compared amino acid transport protein gene expression across skinks in this study (**table 3**)  Mean Transcripts Per Million of Amino Acid Transport Protein Genes in Skinks from Non-Reproductive Uterine Tissue (UNR), Gravid Uterine Tissue (UG), and Pregnant Uterine Tissue from the Chorioallantoic Placenta (UCA) and Yolk Sac Placenta (UYS)Gene symbolSLC1A1SLC1A2SLC1A3SLC1A4SLC1A5SLC1A6SLC1A7SLC3A1SLC3A2SLC7A1SLC7A2SLC7A3SLC7A4SLC7A5SLC7A6SLC7A7SLC7A8SLC7A9SLC7A10SLC7A11SLC7A12SLC7A13SLC7A14SLC16A10SLC32A1SLC36A1SLC36A2SLC36A3SLC36A4SLC38A1SLC38A2SLC38A3SLC38A4SLC38A5SLC38A6SLC38A7SLC38A8SLC38A9SLC38A10SLC38A11SLC43A1SLC43A2SLC43A3

Paper: PMC5174741
